Source: Rummagene, which extracts columns of genes from supplementary tables. Genes are given as human symbols even where the study used another organism, and not in the table's order.

Genes (6): ZFPM2, NANOG, VEGFA, YY1, POU5F1, GAPDH
Column: main.nxml--Unnamed_0
Caption: human isolated clone before starting assays (Figure S13). Specific primer sequences are detailed in **Table 2**  Primer sequences used for quantitative real-time PCR analysisMiceFOG2MNF2YY1VEGFHumanGAPDHNANOGNKX 2-5PR55αOCT4

Paper: PMC10208836
